Paper: PMC10984855
Gene lists read by software from the paper's tables and supplementary files (Rummagene). Names were converted to human gene symbols, whatever the organism studied; row order is not kept.

Column: 1672-9145-2024-56-2-184.nxml--Transcript
Genes (21): ANP32B, ARRDC4, CBS, CCND3, CDC50A, CXCL1, CXCL2, ELMOD1, FILIP1L, GAPDH, IL6, LBR, LMNB1, LRP10, NIBAN1, OGG1, PARP1, PDLIM1, PTMA, SSRP1, TERT
